Paper: PMC7448445
Source: Rummagene, which extracts columns of genes from supplementary tables. Genes are given as human symbols even where the study used another organism, and not in the table's order.

Column: 12916_2020_1694_MOESM1_ESM.docx-2-Unnamed_0
Caption: Genomic data for **1**  Additional file 1: Table S1. Data sets used to calculate WES-TMB for the 4 study cohorts. Table S2. Characteristics of the patients included in this study. Table S3. 116 candidate genes and related information. Table S4. 23 genes and the corresponding CDS length. Fig. S1. Flowchart of the construction of estimation model. Fig. S2. The correlation of WES-TMB and TMB, as estimated by different gene panels. Fig. S3. Forest plots of HRs for OS and DFS in the TCGA and 89 early-stage NSCLC patients study cohort. Fig. S4. The performance of 23-gene based TMB estimation model for the LUAD and LUSC subtypes of NSCLC (TCGA data). Fig. S5. Forest plots of HRs for DFS in the 89 early-stage NSCLC patients study cohort. Fig. S6. Forest plots of HRs for PFS of the 73 NSCLC patients in ZS immunotherapy cohort. Fig. S7.. WES-TMB is shown based on MUC16 (a), TTN (b) and POLE (c) mutation status. Fig. S8. The correlation of MUC16 mutation status with overall survival (a) and disease-free survival (b) based on the 89 early-stage NSCLC patients. Fig. S9. The correlation of MUC16, TTN and POLD1 mutation status with progression-free survival (PFS) based on the Rizvi cohort and our immunotherapy cohort. Fig. S10. Comparison of predictive performance of response to ICIs by our 23-gene panel with Lyu’s 24-gene panel
Genes (115): ABCA13, ADAMTS12, ADAMTS20, ADGRB3, ADGRG4, ADGRL3, ADGRV1, AHNAK, AHNAK2, ANK2, ANKRD30A, APOB, ASPM, ASTN1, ASXL3, BLTP1, BRINP3, CACNA1E, CDH10, CDH12, CDH9, CNTNAP2, CNTNAP5, COL11A1, COL12A1, COL22A1, COL6A3, CPS1, CRB1, CSMD1, CSMD2, CSMD3, CTNNA2, CUBN, DMD, DNAH11, DNAH3, DNAH5, DNAH7, DNAH8, DNAH9, EPHA5, ERICH3, FAM135B, FAT1, FAT3, FAT4, FBN2, FLG, FLG2, FMN2, HCN1, HERC2, HMCN1, HYDIN, KEAP1, KMT2D, LAMA2, LRP1B, LRP2, LRRC7, MRC1, MROH2B, MUC16, MUC17, MUC5B, MXRA5, MYH1, MYH2, MYH8, NALCN, NAV3, NEB, NF1, NPAP1, NRXN1, OBSCN, PAPPA2, PCDH10, PCDH11X, PCDH15, PCLO, PEG3, PKHD1, PKHD1L1, PLXNA4, PRDM9, PTPRD, PXDNL, RELN, RP1L1, RYR1, RYR2, RYR3, SI, SORCS1, SPHKAP, SPTA1, SYNE1, SYNE2, TENM1, TG, TNN, TNR, TP53, TPTE, TTN, UNC13C, USH2A, VCAN, XIRP2, ZFHX4, ZNF536, ZNF804A, ZNF804B

Column: 12916_2020_1694_MOESM1_ESM.docx-3-Gene_Symbol
Genes (23): ADGRG4, ADGRL3, AHNAK2, APOB, CACNA1E, COL11A1, COL22A1, CSMD1, CSMD3, CUBN, EPHA5, HMCN1, KMT2D, MRC1, NAV3, NF1, PCDH15, RELN, TTN, UNC13C, USH2A, XIRP2, ZNF536
